Paper: PMC12380775 (part 2 of 2)
Source: Rummagene, which extracts columns of genes from supplementary tables. Genes are given as human symbols even where the study used another organism, and not in the table's order.

Column: Table6.xlsx-Line_E-id; Table4.xlsx-line_E-The_mRNA_expression_data_of_line_E
Genes (634): ABCA5, ABCD3, ACAT2, ACD, ACKR4, ACTA1, ACTA2, ACTB, ACTG2, ACVR1, ADAM10, ADAM20, ADORA2B, AGAP3, AIMP1, AK1, AK4, AKAP8L, AKR1C3, ALKBH3, ANGPTL4, ANKHD1, ANKRD1, ANP32E, AP1AR, AP5S1, APEX2, APOBEC3D, AREL1, ARHGAP24, ARHGDIB, ARID5A, ARL4C, ARLN, ARSK, ATF3, ATF4, ATG101, ATPSCKMT, ATXN2L, AXL, BACH1, BCAR3, BCL2, BCL2L1, BDNF, BEND6, BHLHE40, BICC1, BIRC3, BLVRB, BMP4, BMPR1A, BNIP3, BNIP3L, BORCS7, BTG1, BTN2A1, BUD13, C1orf198, C1orf35, C2orf68, C5orf34, C5orf46, C6orf120, C9orf72, CA3, CAB39L, CADPS2, CALHM5, CASP2, CASTOR2, CAVIN2, CAVIN3, CCDC112, CCDC59, CCDC6, CCDC80, CCL11, CCN5, CCNG2, CCNL1, CD248, CD44, CD59, CDH11, CDH2, CDKL5, CDKN2AIP, CDKN2B, CEBPB, CEBPG, CEMIP, CEP162, CEP95, CERS6, CGRRF1, CHCHD3, CHMP1A, CHMP6, CHRNB1, CHST7, CLDN11, CLK1, CNN1, CNOT12, CNPY4, COASY, COBLL1, COL15A1, COL1A1, COL1A2, COL21A1, COL3A1, COL5A1, COL6A3, COX20, COXFA4L2, CPA4, CPEB2, CPEB4, CPSF4, CREB5, CREBRF, CRISPLD2, CRTC3, CSRP2, CSTF2T, CTH, CTNNB1, CTSA, CTSH, CYSTM1, DAPP1, DDIT3, DDIT4, DDX19B, DEPP1, DIPK1A, DIPK2A, DIRAS3, DKK1, DNAJB1, DPH7, DR1, DUSP1, DYNLT3, E2F7, EAF2, EDARADD, EFNA5, EIF1, EIF1B, EIF4EBP2, ELAPOR2, ELN, EMILIN1, EML4, ENG, ENO1, ENOPH1, EOLA1, ERG, ERN1, ESM1, ETS1, ETV5, EXOSC5, EXT1, F2R, F3, FAABTP, FAM110B, FAM24B, FARS2, FAXDC2, FBN2, FEM1C, FGF2, FGF7, FIGN, FKBP14, FKBP4, FKBP9, FMO2, FOXK1, FOXO3, FZD2, GADD45A, GALM, GALNT1, GAMT, GBP1, GCHFR, GDF15, GDF6, GEM, GGCX, GJA1, GLIPR1, GLIPR1L2, GLIPR2, GNA13, GNA14, GNG2, GPAA1, GPCPD1, GPRC5C, GRB10, GTF3C6, GULP1, H2BC5, HDAC8, HERPUD1, HES1, HEYL, HILPDA, HLX, HMGB2, HMGCS1, HMOX1, HNRNPA2B1, HNRNPM, HRK, HSPA4L, HSPA5, HTR2B, IFI6, IFIT2, IFRD1, IGF1, IGFBP5, INAFM2, INKA2, INMT, IRAG1, IRF1, IRF2BP2, IRS1, IRS2, ITGA5, ITPKB, ITPRIP, JAG1, JMJD6, JUN, KAT8, KCNAB1, KCNK15, KCTD21, KDSR, KIF13B, KITLG, KIZ, KLF11, KLF6, KLF9, KLHDC3, KNSTRN, KRT18, LANCL2, LDAH, LDB2, LDHA, LDLR, LEP, LHFPL2, LIAS, LIN7A, LMO7, LRRC17, LRRC32, LSM10, LTAP1, LURAP1L, LYRM2, MAD2L1, MAML2, MAP2, MAP2K3, MAP3K13, MAP3K5, MARCKS, ME2, MECOM, MED30, MEF2D, MEIS1, MEST, METTL23, MFAP2, MFF, MFHAS1, MICA, MICAL2, MIIP, MITF, MKNK1, MKNK2, MN1, MOB2, MPHOSPH6, MRC2, MRI1, MRPS30, MSANTD2, MSANTD3, MSC, MSL2, MSRB1, MT-ATP8, MT-CO1, MT-CO2, MT-CO3, MT-CYB, MT-ND1, MT-ND3, MT-ND4, MT-ND6, MT1A, MT1E, MT1F, MT1G, MT1M, MT1X, MT2A, MTHFD2, MTSS1, MXD1, MXRA5, MYC, MYH10, MYLIP, MYOZ2, NAMPT, NAV1, NCKAP5, NDUFAF1, NEDD9, NFIL3, NFKBIA, NFKBIZ, NGF, NID2, NOAZFP, NOCT, NPRL2, NPTN, NR1D1, NR1D2, NR2C2AP, NRG1, NRK, NRXN3, NSMAF, NSMCE2, NT5DC2, NTF3, NTHL1, NTMT1, NXT1, NXT2, OGFOD3, OMD, OSER1, OSGIN2, OSR2, OTUD1, P4HA1, PAFAH1B2, PAGR1, PALMD, PANK2, PARD3, PATL1, PCDH9, PDGFRA, PDK2, PEDS1, PELI1, PENK, PET100, PEX13, PFDN2, PGK1, PGRMC2, PHF23, PHLDB1, PIAS2, PIGN, PIM1, PIM3, PINX1, PIP4P2, PKM, PLAC9, PLAT, PLIN2, PLN, PLOD2, PLPPR4, PLXNA4, PMAIP1, PMM1, PMS1, PODN, POFUT4, POLB, POLR1D, POLR2L, POP1, POP7, PPARG, PPIC, PPIL6, PPP1CA, PPP1R12B, PPP1R15A, PPP1R3C, PPP2R1B, PRELP, PRIM1, PRSS23, PTGIS, PTGS1, PTP4A1, PTX3, PXMP4, RAB33A, RAB9B, RABGGTB, RALA, RAPGEF5, RASSF2, RASSF8, RASSF9, RBM43, RCAN1, RCL1, RDH10, REEP3, RFNG, RGS10, RGS16, RGS20, RGS4, RHEB, RIN2, RIPK2, RMDN1, RMND1, RMP24, RND3, RNF113A, RNF114, ROR1, RPAIN, RPF2, RPIA, RPL22L1, RPL7A, RPLP2, RPN2, RPS21, RRAGD, RREB1, RTCA, RTL8C, RTTN, RUNX1, RYBP, SAMD4A, SAMD9, SAT1, SCD, SCUBE3, SDHAF1, SEC22B, SELENBP1, SERINC5, SERPINE2, SERPINH1, SETBP1, SETD4, SGF29, SH3RF1, SIAH1, SIAH2, SIK2, SKA2, SKIL, SLAIN2, SLBP, SLC12A8, SLC16A2, SLC16A4, SLC22A15, SLC25A38, SLC26A2, SLC35E2B, SLC3A2, SLC40A1, SLC41A2, SLC44A2, SLC71A2, SLCO3A1, SLCO6A1, SLIT2, SLMAP, SLN, SMARCAD1, SMG9, SMIM29, SNRNP35, SNRPA1, SNX24, SPA17, SPATA13, SPCS3, SPDL1, SPINK1, SPIRE1, SPON2, SPRYD4, SPSB3, SPTAN1, SPTSSA, SRRT, SRSF6, SRXN1, ST7, STAM, STK17B, SULF1, SUPT3H, SUPV3L1, SYNGR1, SYNJ2BP, SYNPO2, TAF1A, TAF1D, TATDN3, TBC1D15, TBC1D22B, TBX3, TCEA3, TCEAL1, TCEAL3, TCP10L, TENT4B, TEX10, TGDS, TGFB2, TGFB3, TGIF1, THBS1, THBS3, TIMM9, TIMP3, TMEM138, TMEM14A, TMEM38B, TMEM98, TMLHE, TMT1A, TMTC3, TNFAIP3, TNFRSF11B, TNS1, TP53BP2, TPI1, TPK1, TRAM2, TRIB2, TRIB3, TRIM11, TRIM16, TRIM23, TRIM8, TRIP10, TRNT1, TSC22D3, TSLP, TSPAN31, TSPYL1, TTLL7, TUBA1A, TUBB6, TUBE1, TXNIP, UACA, UBA2, UBC, UBE3D, UBIAD1, UBQLN1, UHRF2, UIMC1, UQCC6, USP36, USP53, UVRAG, VAMP4, VASP, VMP1, VPS26B, VPS45, WAC, WDR33, WDR77, YARS1, YPEL2, ZBTB10, ZBTB2, ZBTB21, ZC3H6, ZC3HAV1L, ZCCHC7, ZFP36, ZFP36L1, ZMYND8, ZNF223, ZNF25, ZNF331, ZNF354A, ZNF385D, ZNF581, ZNF587B, ZNF593, ZNF622, ZNF655, ZNF670, ZNFX1, ZRANB1

Column: Table4.xlsx-line_A-The_mRNA_expression_data_of_line_A
Genes (535): AAK1, ABCA1, ABCG1, ABL1, ACACB, ACAN, ACAT2, ACKR2, ACKR4, ACSL3, ACTA1, ACTA2, ACTB, ACTC1, ACTG1, ACTG2, ACTMAP, ACTN4, ADAMTS3, ADAMTS6, ADM, ADORA2B, AFAP1L1, AGPAT3, AKR1B10, ALDOC, ALKBH3, ALKBH8, ANGPT1, ANKRD1, ANKRD37, ANXA2, AP1AR, APBA3, APOBEC3D, APOL6, AQP1, AR, ARHGAP26, ARHGDIB, ARL4C, ARLN, ARRDC3, ARSG, ATF3, AXIN1, B3GALT2, BCL2L1, BEND6, BEND7, BHLHE41, BMAL1, BMP4, BMP6, BORCS8, BRD4, BTG1, C3orf18, C5orf46, C8orf48, CABLES1, CALCRL, CALD1, CALHM5, CAPG, CARD6, CASP1, CAV1, CAVIN2, CCDC146, CCDC171, CCDC8, CCDC80, CD248, CDC14B, CDKN1A, CDR2L, CDYL, CEBPG, CEMIP, CENPP, CERS6, CFAP221, CFAP263, CGNL1, CHMP6, CHPF2, CHRNB1, CIMAP1C, CLEC2D, CLIP2, CMBL, CMKLR2, CNN1, CNST, COL1A1, COL3A1, COX20, COXFA4L2, CPA4, CPEB4, CPS1, CPSF4, CREB5, CRYL1, CSF1, CSNK2A2, CSRP2, CTH, CTHRC1, CXCL2, CYB561, DCAF10, DDIT3, DDX19B, DDX60, DENND5B, DEPP1, DEPTOR, DHCR24, DIO2, DIP2C, DIPK1A, DNAJB5, DNAJC1, DOCK9, DTWD2, DUS4L, DUSP1, DYNLL1, DYNLRB2, EAF2, EBP, EDARADD, EDN1, EFNB2, EGFR, EGR1, EGR2, EIF4E3, ELAPOR2, EML4, ENG, EPHB3, ERG, ERG28, ERICH2, ERN1, ESM1, ETV5, EVI2A, EWSR1, EXOC3, FABP3, FADS2, FAM110B, FAM120C, FAM124A, FAM220A, FANCD2, FANCE, FANCG, FASN, FAXDC2, FBLN5, FDPS, FEM1C, FGF14, FGF2, FGF7, FGL2, FHL1, FILIP1L, FKBP14, FLYWCH1, FMO3, FUCA1, FYN, G6PD, GADD45A, GADD45G, GALNT1, GALNT2, GAMT, GAP43, GAREM1, GATAD1, GBP1, GCHFR, GDF15, GDF6, GJA1, GLIPR1, GMFB, GPT2, GRAMD2B, GRB10, GTF2IRD1, GTPBP2, GUCY1A2, GULP1, GYS1, GZMK, HELLS, HERC3, HERPUD1, HEYL, HILPDA, HMGCR, HMGCS1, HNRNPA2B1, HNRNPM, HPS5, HSBP1L1, HSF1, HSPA5, HSPB7, HTR2A, ID1, ID2, ID3, ID4, IDH1, IDI1, IFIT2, IFT70A, IGF1, IGFBP3, IGFBP5, IL16, IL33, INIP, INMT, INO80C, INSIG1, INTS15, IRAK3, IRF1, IRF2BP2, IRS1, ITGA4, JAK2, JUN, JUNB, KCNAB1, KCNMB1, KIF13B, KITLG, KIZ, KLF11, KLF15, KLF2, KRAS, KRT18, LAMC2, LANCL2, LAYN, LDHA, LDLR, LEMD2, LHFPL2, LHX9, LIAS, LMO7, LOXL3, LPCAT4, LRRC17, LRRC20, LRRC32, LRRC47, LRRC8D, LRRN4CL, LUM, LURAP1L, LUZP2, LZTS3, MAB21L1, MAFG, MAK, MAP3K5, MBD4, ME2, MECOM, MEDAG, MEX3D, MFHAS1, MGP, MKNK2, MSC, MSMO1, MT-ATP6, MT-ATP8, MT-CO1, MT-CO2, MT-CO3, MT-CYB, MT-ND1, MT-ND3, MT-ND4, MT-ND6, MT1A, MT1G, MT2A, MUC1, MVD, MXD1, MYC, MYH10, MYL4, MYL6, MYOZ2, N4BP2, NANOS1, NCALD, NCKAP5, NF2, NFIL3, NHSL1, NINJ1, NINJ2, NKD1, NOTCH1, NOX4, NPR3, NPTN, NRAS, NRK, NRP2, NRXN3, NSMAF, NXT2, OGN, OLAH, OLFML2A, OLR1, OMD, ORC6, OSBPL3, OXCT1, OXTR, P2RX7, P3H2, P4HA1, PACC1, PARD3, PBRM1, PCDH17, PCSK6, PDE4C, PDK4, PDLIM5, PEG10, PELI3, PER2, PGAM2, PGK1, PHACTR4, PIM1, PITX2, PKNOX2, PLAC9, PLAT, PLCXD3, PLD1, PLIN2, PLN, PLS3, PLXND1, PMAIP1, POLR2L, POP1, POPDC2, PPARG, PPM1H, PPP1R14C, PPP1R15A, PRELID3A, PRELP, PRIM1, PRKACB, PRSS35, PSAT1, PSIP1, PTGIS, PTGS1, PTGS2, PTPRO, PUS1, PYCARD, RAB33A, RAB39B, RALA, RAPGEF5, RASGRP3, RASSF2, RBBP8, RELA, REXO4, RGS20, RGS4, RGS5, RGS7, RIMS3, RIPK2, RMND1, RNF135, RNF182, RNF187, RNF19B, RPS26, RRAS2, RRS1, RTP4, RXFP1, S100A10, SALL2, SAMD12, SAMHD1, SAP30L, SAT1, SCD, SCGB3A2, SCN8A, SCRG1, SEMA3A, SESN2, SH3RF1, SIK3, SLC12A8, SLC15A3, SLC22A15, SLC2A8, SLC31A2, SLC3A2, SLC40A1, SLC43A3, SLC6A9, SLC7A11, SLCO6A1, SMCO3, SNX9, SORBS2, SPACA6, SPATA4, SPDL1, SPINK1, SPON2, SPSB1, SQLE, SQSTM1, SRD5A3, SRGAP1, SRXN1, STARD4, STARD5, STK33, STK38L, SULF1, SYBU, SYNE3, SYNM, SYNPO2, TAGLN, TARBP1, TBC1D2B, TBC1D31, TBL1X, TCEA3, TCEAL1, TCP10L, TENT5C, TET1, TGFB3, TGFBR3, TGM2, TIMP1, TINAGL1, TLE1, TLN2, TLR4, TM4SF1, TMEM268, TMEM38B, TMT1A, TNFAIP3, TNFRSF11B, TNNT2, TOP1MT, TP53BP2, TPM2, TRIB3, TRIM16, TRIM65, TRIM8, TSC22D3, TSLP, TSPAN8, TTC39C, TUBA1A, TUBA1B, TUBB6, TXNIP, TYSND1, UBA2, UBC, UBE3D, UBQLN2, UGP2, USP53, VCL, WDSUB1, WFDC3, WIPI1, WNT5A, XBP1, XPO6, YY1AP1, ZBTB21, ZC3H6, ZDHHC13, ZDHHC15, ZFP36, ZNF17, ZNF211, ZNF213, ZNF319, ZNF354A, ZNF354B, ZNF468, ZNF483, ZNF496, ZNF581, ZNF598, ZNF618, ZXDB

Column: Table7.xlsx-Sheet1-Symbol; Table8.xlsx-1142_ERS-related_genes-Symbol
Genes (1105): ABCA1, ABCA4, ABCC1, ABCC6, ABCD1, ABCG1, ABCG2, ABL1, ACE2, ACER1, ACO1, ACSL1, ACSL3, ADAM10, ADAM17, ADAMTS13, ADAMTS5, ADAMTSL1, ADCYAP1R1, ADIPOQ, ADORA2A, ADRA2B, ADRB1, ADRB2, AFP, AGER, AGO2, AGR2, AGT, AGTR1, AHR, AHSG, AIFM1, AKT1, AKT2, ALB, ALDH3A1, ALDH3A2, ALDH3B1, ALK, ALOX12, ALOX15, ALOX5, AMBP, AMFR, ANG, ANGPT2, ANGPTL8, ANK2, ANK3, ANKS4B, ANXA1, AOC3, APAF1, APBB1, APEX1, APOA1, APOA2, APOA4, APOB, APOD, APOE, APOH, APOL1, APP, APPL1, AQP11, AQP2, AQP5, AR, AREG, ARF4, ARF6, ARG1, ARID1A, ARL6IP5, ARRB1, ARRB2, ART1, ASAH1, ASB7, ASNS, ASS1, ATAD3A, ATAT1, ATF3, ATF4, ATF6, ATF6B, ATG13, ATG16L1, ATG4B, ATG5, ATM, ATP13A2, ATP2A1, ATP2A2, ATP2A3, ATP2C1, ATP6AP1, ATXN2, ATXN3, AURKA, AVP, AVPR2, B2M, BACE1, BACE2, BAG6, BAIAP2, BAK1, BATF2, BAX, BBC3, BCAP31, BCHE, BCL2, BCL2L1, BCL2L10, BCL2L11, BCR, BDKRB1, BECN1, BFAR, BGLAP, BHMT, BIK, BIRC2, BIRC5, BMP4, BMPR2, BNIP1, BNIP3, BNIP3L, BOK, BRAF, BRCA1, BRINP1, BRSK2, BSCL2, BSG, BST2, BTRC, C19orf12, C1QTNF9, C6orf120, CACNA1C, CALB1, CALM1, CALR, CAMK2G, CAMP, CANX, CAP2, CAPN1, CAPN2, CAPN5, CASP12, CASP3, CASP4, CASP8, CASP9, CASR, CAST, CAT, CAV1, CAV3, CAVIN1, CCDC88A, CCDC88B, CCL2, CCN1, CCNA2, CCND1, CCR5, CCR7, CD274, CD4, CD59, CDC42, CDH1, CDK1, CDK5, CDK5RAP3, CDKAL1, CDKN1A, CDKN2A, CDNF, CEBPB, CEL, CEMIP2, CERS6, CERT1, CES2, CFL1, CFLAR, CFTR, CGA, CHAC1, CHAC2, CHGB, CHI3L1, CHKA, CHRM3, CHRNA7, CIDEC, CIP2A, CISD2, CLN3, CLPTM1L, CLU, CNBP, CNGA3, CNR1, CNR2, COG1, COL10A1, COL12A1, COL1A1, COL2A1, COL3A1, COL4A1, COL4A2, COPZ1, CP, CPA1, CPE, CPT1C, CRBN, CREB3, CREB3L1, CREB3L2, CREB3L3, CREBZF, CRELD2, CRHBP, CRHR1, CRHR2, CSNK1D, CSNK2A1, CSNK2A2, CSNK2B, CST3, CTBP2, CTCF, CTH, CTNNB1, CTRC, CTSB, CTSD, CTTN, CUL3, CUL5, CXCL10, CXCL14, CXCL8, CXCR4, CYB5R3, CYBA, CYBB, CYP17A1, CYP19A1, CYP1A1, CYP1A2, CYP1B1, CYP21A2, CYP2A6, CYP2B6, CYP2C19, CYP2C8, CYP2E1, DAB2IP, DAPK1, DBH, DCN, DDIT3, DDRGK1, DDX3X, DDX5, DEGS1, DELE1, DEPTOR, DERL1, DGAT1, DHCR24, DHH, DIO1, DIO2, DISC1, DKK1, DLG1, DNAJA1, DNAJB11, DNAJB12, DNAJB2, DNAJB4, DNAJB9, DNAJC10, DNAJC3, DNASE1L3, DNM1L, DRD1, DRD2, DSPP, DUOX1, DUOX2, DUSP10, DYRK1A, DYRK1B, E2F1, ECPAS, EDN1, EDNRB, EEF1G, EEF2K, EGFR, EGR1, EIF2A, EIF2AK2, EIF2AK3, EIF2AK4, EIF2B1, EIF2B5, EIF2S1, EIF4G1, EIF5A, EIF5B, ELAPOR1, ELAVL1, ELAVL4, EMD, ENO1, ENTPD5, EPAS1, EPHX1, EPM2A, ERAP1, ERAP2, ERBB2, ERBB3, ERG, ERGIC2, ERGIC3, ERLEC1, ERMP1, ERN1, ERN2, ERO1A, ERO1B, ERP27, ERP29, ERP44, ESR1, ETFA, EZH2, F10, F8, FAAH, FADD, FADS1, FAF1, FAF2, FAM20C, FAS, FASLG, FATE1, FBN1, FBXO6, FBXW7, FCGR2B, FCGRT, FCN3, FFAR4, FGA, FGF19, FGF2, FGF21, FGFR3, FGFR4, FGL1, FICD, FKBP8, FKBP9, FLNA, FLOT1, FMN2, FMO1, FMO3, FN1, FNDC3B, FNDC5, FOS, FOXA2, FOXO1, FOXO3, FUNDC1, FURIN, FUS, FUT8, FYN, G6PD, GAA, GABARAPL2, GABBR1, GABBR2, GARS1, GBA1, GBF1, GCG, GDF15, GFAP, GFER, GFPT1, GH1, GHRL, GIGYF2, GJA1, GJB2, GJB3, GLUD1, GLUL, GNAI1, GNAI3, GNLY, GOLM1, GORASP2, GOSR1, GPC3, GPER1, GPR37, GPR4, GPSM1, GPX7, GPX8, GRIN1, GRINA, GRN, GSK3B, GSTK1, GYPA, HACE1, HAMP, HAS2, HAX1, HCRT, HDAC4, HDAC6, HERPUD1, HERPUD2, HES1, HFE, HIF1A, HLA-B, HLA-DQA1, HLA-DRB1, HLA-G, HMGB1, HMGCR, HMOX1, HMOX2, HNF4A, HNRNPA1, HNRNPC, HOMER1, HP, HPSE, HRAS, HRC, HRK, HSD11B1, HSD11B2, HSD17B10, HSF1, HSP90AA1, HSP90B1, HSPA13, HSPA1A, HSPA1B, HSPA4, HSPA5, HSPA8, HSPA9, HSPBP1, HSPD1, HSPH1, HTN3, HTR1B, HTR2C, HTR3A, HTRA2, HTT, HYAL2, HYOU1, IAPP, IBTK, IDH1, IER3IP1, IFI6, IFNA1, IFNG, IGF1, IGF2, IGF2BP2, IGF2R, IGFBP1, IGFBP3, IGFBP4, IL10, IL12A, IL12B, IL15, IL1B, IL2, IL23A, IL24, IL32, IL33, IL6, INF2, INHBE, INPP5K, INS, INSIG1, INSR, IQGAP1, IRGM, IRS1, IRS2, ITGA2B, ITGA5, ITGB3, ITPR1, ITPR2, JAK1, JAK2, JUN, KAT5, KCNB1, KCNH2, KCNIP3, KCNJ11, KCNMA1, KCNN3, KCNN4, KCNQ1, KDELR1, KDR, KEAP1, KIR3DL1, KIT, KITLG, KL, KLB, KLRK1, KNG1, KPNA2, KPNB1, KRAS, LACC1, LAMA3, LARS2, LCK, LCN2, LDLR, LECT2, LEP, LGALS1, LGR5, LIN28A, LIPA, LIPC, LMAN1, LMNA, LOXL2, LPCAT3, LPIN1, LPL, LRP1B, LRP2, LRRC8C, LRRC8D, LRRC8E, LRRK2, LY96, LYZ, MAGEA3, MAN2C1, MANF, MAP1LC3B, MAP2K1, MAP2K2, MAP3K5, MAPK1, MAPK14, MAPK15, MAPK3, MAPK8, MAPK8IP1, MAPK8IP3, MAPK9, MAPKAPK2, MAPT, MARCHF5, MARCKS, MBTPS1, MBTPS2, MC4R, MCFD2, MCL1, MCRS1, MCTP1, MEN1, MET, METTL3, MFN2, MGAT4A, MGRN1, MGST1, MIA2, MICA, MINPP1, MIOX, MITF, MLC1, MLST8, MME, MMP13, MMP14, MMP9, MRAP, MSR1, MSRB1, MSRB3, MT3, MTDH, MTOR, MTTP, MUC5AC, MUL1, MX1, MYC, MYO1C, MYO5A, MYOC, NACA, NCF1, NCK1, NCK2, NCS1, NDFIP1, NEDD4L, NF1, NFATC1, NFE2L1, NFE2L2, NFE2L3, NFKB1, NFX1, NHLRC1, NIBAN1, NLRP3, NNAT, NOS2, NOS3, NOTCH1, NOTCH2, NOTCH3, NOTCH4, NOX4, NOX5, NOXA1, NPTX1, NR1H2, NR1H3, NR3C1, NR3C2, NR4A1, NRAS, NRBF2, NTSR1, NUCB2, NUPR1, NUS1, OMA1, OPA1, OPRD1, OPRM1, ORAI1, OS9, OSBPL8, OTUB1, P2RX7, P4HB, PAFAH2, PAK2, PANX1, PARK7, PAWR, PCK2, PCSK1, PCSK6, PCSK9, PCYT2, PDE9A, PDIA2, PDIA3, PDIA4, PDIA6, PDX1, PDZD2, PENK, PGRMC1, PHB1, PHB2, PHLPP1, PHLPP2, PIEZO1, PIK3R1, PIK3R2, PIN1, PINK1, PIP4K2B, PKD1, PKD2, PKM, PLA2G2A, PLA2G4A, PLA2G6, PLAGL2, PLAUR, PLCG1, PLD1, PLD2, PLIN2, PLK1, PLK4, PLN, PLP2, PMAIP1, PML, PNLIP, PNPLA2, PNPLA8, PNPT1, PON1, PON2, PON3, POR, POU2F1, PPARA, PPIB, PPP1R15A, PPP1R15B, PPP1R1A, PPP2CB, PRDX4, PRKAA1, PRKAA2, PRKAB1, PRKACA, PRKCA, PRKCD, PRKCE, PRKN, PRMT1, PRNP, PROC, PROKR2, PROS1, PRPS1, PRPS2, PSCA, PSEN1, PSEN2, PSENEN, PSMD10, PTEN, PTGDS, PTGER2, PTGES, PTGIS, PTGS1, PTGS2, PTH, PTPN1, PTPN2, PTPN5, PXDN, PXDNL, QRICH1, RAB10, RAB1A, RAB27A, RAB7A, RAC1, RACK1, RAD23B, RAET1L, RAF1, RAP1GDS1, RASGRF1, RASGRF2, RCN1, RDH12, REEP5, REG1A, REL, RELA, RET, RETREG1, RGS16, RHBDD1, RHBDD2, RHBDF2, RHBDL3, RHEB, RHO, RHOA, RHOC, RIGI, RIPK1, RIPK2, RNF112, RNF13, RNF183, RNF186, RNF41, ROS1, RPAP2, RPE65, RPL34, RPL5, RPS23, RPS27A, RPS29, RPS3, RPS6, RPS6KA3, RPS6KB1, RPTOR, RRBP1, RTN1, RTN3, RTN4, RYR1, RYR2, S100A16, S100P, S1PR1, SAA1, SAR1B, SCAMP5, SCARA3, SCARB1, SCARB2, SCD, SCGB1A1, SCN5A, SCP2, SDF2, SDF2L1, SDF4, SEC16A, SEC23A, SEC23B, SEC31A, SEC61A1, SEC61B, SEC62, SEC63, SEL1L, SELENOK, SELENON, SELENOS, SELENOT, SEPTIN4, SERINC3, SERP1, SERP2, SERPINA1, SERPINA2, SERPINC1, SERPINE1, SERPINF1, SERPING1, SERPINH1, SERPINI1, SESN2, SET, SFTPA1, SFTPA2, SFTPC, SFTPD, SGK1, SGK3, SGMS2, SGPP1, SHH, SIGMAR1, SIK2, SIRT1, SIRT6, SLC12A1, SLC1A1, SLC22A12, SLC22A13, SLC26A4, SLC37A4, SLC39A14, SLC39A7, SLC47A1, SLC4A1, SLC6A1, SLC7A11, SLC8A1, SLC9A1, SMAD2, SMG8, SMPD2, SMPD4, SNCA, SNCG, SOAT1, SOCS3, SOD1, SORL1, SORT1, SP8, SPARC, SPAST, SPHK1, SPHK2, SPP1, SPTLC1, SPTLC2, SQSTM1, SRC, SRD5A2, SREBF1, SREBF2, SRI, SRP54, SRPK1, SRPX, SRSF6, SRXN1, SSB, SSR2, ST6GAL1, STAR, STARD4, STARD5, STAT3, STAT5B, STAU1, STAU2, STC2, STIM1, STIM2, STING1, STK11, STUB1, STX17, SUPT20H, SYVN1, TARDBP, TBK1, TBL2, TBX21, TCF19, TECRL, TERT, TEX264, TF, TFEB, TFG, TFPI, TG, TGFB1, TGM2, TH, THBS1, THBS4, TIMP1, TKT, TLR2, TLR3, TLR4, TLR7, TLR8, TLR9, TM9SF4, TMBIM6, TMED2, TMED4, TMEM100, TMEM117, TMEM208, TMEM214, TMEM258, TMEM259, TMEM33, TMTC1, TMTC2, TMTC3, TMX1, TMX3, TNC, TNF, TNFAIP6, TNFRSF10A, TNFRSF10B, TNFRSF1A, TNFSF10, TOMM40, TOMM70, TOR1A, TOR2A, TP53, TP63, TPST2, TPT1, TRAF2, TRAM1, TRAP1, TRAPPC13, TREM2, TRIB3, TRIM13, TRIM21, TRPA1, TRPC6, TRPM1, TRPM8, TRPV1, TRPV3, TRPV4, TRPV6, TSC1, TSC2, TSC22D3, TSLP, TSPO, TSPYL5, TTC23L, TTR, TUG1, TULP1, TUSC3, TXNDC12, TXNIP, UAP1, UBA1, UBA5, UBA52, UBB, UBE2J1, UBE2S, UBIAD1, UBQLN1, UCHL1, UFC1, UFD1, UFL1, UFM1, UGT1A1, UGT1A6, ULBP1, ULBP2, ULK1, UMOD, USP19, USP25, USP35, USP4, VAPB, VASH1, VCAM1, VCP, VDAC1, VEGFA, VHL, VKORC1, VKORC1L1, VLDLR, VRK2, VWF, WFS1, WLS, WNT1, WNT16, WNT3A, WNT4, WNT5A, WTAP, XBP1, YBX1, YIPF5, YKT6, YWHAZ, ZC3H12A, ZDHHC1, ZDHHC3, ZFAND2A, ZMPSTE24

Column: Table8.xlsx-The_differentially_expressed_ER-The_differentially_expressed_ERS-related_genes_induced_by_sorafenib
Genes (14): ATF3, CTH, DDIT3, ERN1, GDF15, IRS1, KITLG, MYC, PLIN2, PPP1R15A, RIPK2, SRXN1, TRIB3, TSLP
